Source: Rummagene, which extracts columns of genes from supplementary tables. Genes are given as human symbols even where the study used another organism, and not in the table's order.

Genes (6): IL13 TNFSF11 VEGFA IL3 CXCL10 CCL8
Column: v1.xml-Table_3-ARC

Genes (28): CCL4 IL6ST CSF1 CSF2 CXCR2 TNFSF13 IL2RG HSP90AB1 IL13 CCR2 TNFRSF11B GUSB TNFSF11 CCL7 VEGFA LTB CCL1 CCL17 TNF IL7 CXCL1 CCL20 CCL2 TNFSF10 ACTB CCL11 CCL8 IL10RB
Column: 10787_2026_2368_MOESM1_ESM.docx-0-Gene_Symbol

Genes (14): CCL7 VEGFA CCL2 CCL20 CXCR2 CCL17 LTB CXCL1 IL13 CSF1 TNF CCL11 CCR2 TNFSF11
Column: 10787_2026_2368_MOESM1_ESM.docx-1-Gene

Paper: PMC13558293
